Source: Rummagene, which extracts columns of genes from supplementary tables. Genes are given as human symbols even where the study used another organism, and not in the table's order.

Genes (6): STAT3, IL6, CD44, GAPDH, MCL1, HYAL1
Column: 41598_2017_Article_16088.nxml--Gene
Caption: fluorogenic reagent (TOYOBO, Shanghai, China). Each reaction comprised the following steps: 95 °C for **3**  Sequences of the PCR primers for the target genesCD44IL-6STAT3Bcl-xLMcl-1HYAL-1HYAL-2GAPDH

Paper: PMC5698415
